Paper: PMC9913750
Gene lists read by software from the paper's tables and supplementary files (Rummagene). Names were converted to human gene symbols, whatever the organism studied; row order is not kept.

Column: cancers-15-00982.nxml--Unnamed_0; cancers-15-00982.nxml--Biomarker
Caption: was observed in stromal or endothelial cells; the most interesting results are summarized in **Table 2**  Significant associations with clinicopathological parameters of aggressiveness resulting from immunoexpression of the metabolism-related biomarkers in urothelial bladder carcinoma patientsGLUT1HK2PFKLPKM2pPDHLDHA
Genes (5): HK2, SLC2A1, PFKL, PKM, LDHA
